Gene lists read by software from the paper's tables and supplementary files (Rummagene). Names were converted to human gene symbols, whatever the organism studied; row order is not kept.

Genes (20): NOLC1, SRSF5, NPM1, XAB2, BOP1, POLR1C, PES1, PRIM2, FBL, GTF2H2, DDX21, POLE, NUCLEOLIN, POLR2E, HSPA8, POLR1A, MCM2, WRN, SRRM1, TOP2A
Column: elife-35224.nxml--Gene_name
Caption: complex biogenesis, DNA replication, RNA processing and DNA-templated transcription (representative proteins are shown in **Table 1**)  Representative listing of aggregate and aggregate associated proteins in oocyt nuclei.10.7554/eLife.35224.004Table 1—source data 1.Retained proteins following depletion of soluble nuclear components. 10.7554/eLife.35224.005Table 1—source data 2.Key with brief descriptions of the data setsTOP2AMCM2POLEWRNPRIM2GTF2H2SRRM1XAB2NOLC1SRSF5POLR1CHSPA8NCLPOLR1APOLR2EPES1BOP1NPM1DDX21FBL

Paper: PMC6050040
